Paper: PMC11684267
Gene lists read by software from the paper's tables and supplementary files (Rummagene). Names were converted to human gene symbols, whatever the organism studied; row order is not kept.

Column: 41065_2024_362_MOESM3_ESM.xlsx-Table_S3-Table_S3_Drug_availability_genes_with_significant_causal_association_with_gout; 41065_2024_362_MOESM3_ESM.xlsx-Table_S5-Table_S5_Sensitivity_analysis_of_13_gout_druggable_genes; 41065_2024_362_MOESM3_ESM.xlsx-Table_S6-Table_S6_IVW-based_replication_analysis_and_meta-analysis_of_gout_and_druggable_genes
Genes (13): OPRL1 SCARB1 ERBB2 SLC7A7 HSD17B7 RCE1 FCGR2B PSMA4 THBS3 SUMF1 ALDH3B1 IL2RB NRBP1

Column: 41065_2024_362_MOESM3_ESM.xlsx-Table_S4-Table_S4_Outliers_identified_and_removed_using_IVW_Radial_MR
Genes (5): SUMF1 OPRL1 NRBP1 PSMA4 THBS3

Column: 41065_2024_362_MOESM3_ESM.xlsx-Table_S7-Table_S7_GO_Annotation_of_gout_causal_genes; 41065_2024_362_MOESM3_ESM.xlsx-Table_S9-Table_S9_SMR_association_between_expression_of_8_identified_druggable_genes_and_gout; 41065_2024_362_MOESM3_ESM.xlsx-Table_S9-Unnamed_3; 41065_2024_362_MOESM3_ESM.xlsx-Table_S16-Table_S16_Dependency_of_gout_druggable_genes
Genes (8): ALDH3B1 THBS3 SUMF1 IL2RB NRBP1 SLC7A7 RCE1 FCGR2B

Column: 41065_2024_362_MOESM3_ESM.xlsx-Table_S8-Table_S8_Pathway_for_gout_causal_genes
Genes (7): THBS3 IL2RB FCGR2B ALDH3B1 RCE1 SLC7A7 SUMF1

Column: 41065_2024_362_MOESM3_ESM.xlsx-Table_S12-Table_S12_SMR_analysis_at_the_protein_level; 41065_2024_362_MOESM3_ESM.xlsx-Table_S12-Unnamed_3
Genes (5): NRBP1 SUMF1 FCGR2B IL2RB THBS3

Column: 41065_2024_362_MOESM3_ESM.xlsx-Table_S13-Unnamed_2
Genes (7): ALDH3B1 SLC7A7 IL2RB SUMF1 FCGR2B THBS3 NRBP1

Column: 41065_2024_362_MOESM3_ESM.xlsx-Table_S15-Unnamed_2
Genes (26): ABCC1 SLC22A8 BCHE PANX1 CYP2C19 IL1RN PPARG TUBB NR1I2 SLC22A12 PCYT1B SLC22A6 XDH SLC22A11 ACHE CHRNA7 IL1B TAS2R16 IL1A PCYT1A PLD2 CYP2C9 PTGS2 PLD1 PTGS1 ABCC2
